Paper: PMC4640868 (part 4 of 4)
Gene lists read by software from the paper's tables and supplementary files (Rummagene). Names were converted to human gene symbols, whatever the organism studied; row order is not kept.

Column: pone.0142061.s001.xlsx-Table_N-Unnamed_8
Genes (200): RFLNA, MIB2, MANSC1, EXOC6B, EPHA4, HMGA2, NCEH1, CCDC102A, MARCKS, CYP24A1, ESYT3, KIF18A, CCDC148, ENTPD6, NDUFAF5, BICRAL, ASAP2, SPTSSB, IL1R1, LYPD6, PRICKLE2, LANCL1, MAD1L1, CDH5, TREM1, RYBP, BAMBI, SNX30, PDE4B, EDARADD, MRPL48, SERPINB6, ELMO1, ETV5, UACA, KCNK5, RDH10, LARP6, SLCO2A1, SLC45A4, CITED4, ACOXL, FAXDC2, NRAS, NINJ2, DST, BBX, CFL2, PTEN, LIF, ARHGAP21, ENTREP1, IL1RAP, CEBPD, NPAS2, RBMS3, HEXIM1, CAVIN2, C1GALT1, C1orf116, FRMD5, MDFIC, KRT4, EHD3, TBC1D4, ME3, SHLD1, SHE, MMD, GPRC5A, IMPA2, BRD10, CENPU, DMBT1, TNFSF15, LBH, SFTPB, CLPTM1L, SFT2D2, GNG4, ZHX2, PRKD1, SP4, ASCC2, EGLN3, CTNNBIP1, CXCL2, TMT1B, SLC35D2, PLA2G6, ATP11A, ALDH3B1, CRIM1, TIMP3, CCNJL, PTP4A1, LAMP3, KLHL24, NRP2, DAAM1, ADD3, MMP13, PLEKHH1, ATG16L1, CCL20, ARAP1, GRHL2, WTAP, LMO3, WIPF1, SGK3, HOPX, TOX3, SCG2, LYPD6B, GMDS, DGUOK, ABCA4, BAG2, SPTB, ATG16L2, DNAJB4, ASPHD2, MRPL35, PAWR, LPIN1, H2BC18, SNX25, TAOK1, DRC8, PBX1, CA12, PTAFR, F3, PIK3CB, BRMS1L, PALLD, LTBP2, C19orf12, GALNT14, ZKSCAN1, CNGA3, C1orf21, ST3GAL1, EFR3B, CRABP2, DYNC1I1, H2BC21, ST6GAL1, GGTLC1, BMPER, NIN, AKR1C3, RIMKLB, CAPN8, GAREM1, SLC25A21, GLCCI1, PARN, N4BP2, LRMDA, TRIB1, ACO1, COL8A1, AKR1C1, FAM184A, ZNF10, NEBL, CCDC50, MBIP, BACH1, TLE4, PAG1, UCK2, DTD2, NAMPT, PENK, EFCAB11, LY6K, RRAGC, CALM2, MRPS15, SACK1A, KCNQ5, IL10RA, NKX2-8, LITAF, MIA2, C7orf25, LRATD2, TNS3, TBC1D8, DMRT3, SDC1, MXI1, EGFR, LMCD1, RFTN1, HNMT, C16orf89

Column: pone.0142061.s001.xlsx-Table_N-Unnamed_12
Genes (44): GAREM1, KIF3B, TENT5C, RBM47, DDC, CTNND2, RAB3B, PDGFRL, SNX29, MACROD2, CORO1A, ZFHX3, GUCY1A2, CTTNBP2NL, BACH1, REG4, FAM110B, NCALD, LDLRAD4, SLC39A13, KSR2, MAN1C1, ASB7, SPAG17, KCND3, SLC16A7, SETBP1, MAN1A2, KCNB2, NKX2-8, TOX3, GALK1, NGF, NSG2, GCLM, ENC1, CUEDC1, CNN3, ESPL1, BCL2, SSH1, HMGA2, MECOM, CCDC14
